Paper: PMC10345109
Gene lists read by software from the paper's tables and supplementary files (Rummagene). Names were converted to human gene symbols, whatever the organism studied; row order is not kept.

Column: 41467_2023_39901_MOESM1_ESM.pdf-2-Gene
Caption: the ACTL6A expression level was higher in cancer tissues than in normal tissues (Fig. **1a**)  Supplementary Information
Genes (11): GPX2, ACTL6A, SLC1A5, PTGS2, GCLM, GLS, GCLC, SLC7A1, GPX4, GSS, GSR

Column: 41467_2023_39901_MOESM6_ESM.xlsx-Supplementary_Fig_2b-Unnamed_0; 41467_2023_39901_MOESM6_ESM.xlsx-Supplementary_Fig_2b-Unnamed_12
Genes (8): GCLC, SLC1A5, GPX4, GPX2, SLC7A11, GSS, GLS, ACTL6A
